Paper: PMC5654961
Gene lists read by software from the paper's tables and supplementary files (Rummagene). Names were converted to human gene symbols, whatever the organism studied; row order is not kept.

Column: 41467_2017_868_MOESM11_ESM.xlsx-Sheet1-Supplementary_Data_8_Enrichment_Statistics_comparing_meQTL_targets_to_non-meQTL_targets_with_respect_to_regulatory_feature_overlap
Caption: meQTL targets (at FDR 5% in peripheral blood, cord blood and lung, and past 1e–0**8**)  Supplementary Data 8
Genes (158): ETS1 IRF3 PHF8 GATA3 RUNX3 TAF7 ELF1 STAT5A MTA3 TCF7L2 STAT1 CEBPB UBTF PRDM1 E2F4 CCNT2 MEF2A SRF NR3C1 SP1 GTF2B SIX5 ZBTB33 MEF2C USF1 TAL1 NFIC TBP NANOG SIN3A JUN ELK4 REST ZNF274 POLR3G MAFK BACH1 CHD2 ZEB1 PBX3 SMARCA4 CEBPD PAX5 RAD21 ZNF143 THAP1 FOSL2 CBX3 EZH2 NFYB ATF2 POLR2A CTCF KDM5A ESRRA GTF3C2 ARID3A WRNIP1 FOS ZZZ3 PML TCF12 MYC FOXP2 MAX POU5F1 HSF1 ATF1 MAFF GATA2 IRF1 TAF1 NFATC1 ATF3 FOXA1 SREBF1 POLR3A USF2 E2F6 STAT3 HDAC1 NELFE IKZF1 IRF4 PPARGC1A NR2F2 NR2C2 POU2F2 BCL3 NRF1 BRF2 ZKSCAN1 EGR1 MXI1 SETDB1 TFAP2C MAZ BRF1 GATA1 MYBL2 SP4 TRIM28 SUZ12 TEAD4 HDAC8 SMC3 STAT2 BCLAF1 HNF4A BCL11A EP300 SIRT6 MBD4 SMARCC2 CTCFL SPI1 RBBP5 SUPT20H BATF CHD1 ESR1 JUND JUNB HNF4G RELA RCOR1 TFAP2A HDAC2 SMARCC1 NFE2 TCF3 NFYA ELK1 TBL1XR1 SAP30 RXRA ZNF217 ZNF263 SP2 GABPA RFX5 FOSL1 BDP1 HMGN3 CREB1 ZBTB7A BHLHE40 HDAC6 FOXA2 CTBP2 BRCA1 YY1 SMARCB1 FOXM1 GTF2F1 EBF1 KDM5B E2F1
